Paper: PMC12642257
Source: Rummagene, which extracts columns of genes from supplementary tables. Genes are given as human symbols even where the study used another organism, and not in the table's order.

Column: 13072_2025_634_MOESM2_ESM.pdf-0-Gene
Genes (5): TET1 TET3 HMBS TET2 TBP
